Paper: PMC6456423
Source: Rummagene, which extracts columns of genes from supplementary tables. Genes are given as human symbols even where the study used another organism, and not in the table's order.

Column: v1.xml-Table_1-CausativeGene_s
Genes (9): CHD7 DHODH EDNRA GSC HOXA2 MITF PAX3 TBX1 TFAP2A
